Paper: PMC13598117
Source: Rummagene, which extracts columns of genes from supplementary tables. Genes are given as human symbols even where the study used another organism, and not in the table's order.

Column: 41467_2026_76250_MOESM3_ESM.xlsx-Sheet1-Accession
Genes (13): ATP6AP1, ATP6AP2, ATP6V0A1, ATP6V0A2, ATP6V0D1, ATP6V1A, ATP6V1B2, ATP6V1C1, ATP6V1D, ATP6V1E1, ATP6V1F, ATP6V1G1, ATP6V1H
